Source: Rummagene, which extracts columns of genes from supplementary tables. Genes are given as human symbols even where the study used another organism, and not in the table's order.

Genes (6): OTUD6B, UCHL1, UCHL3, USP10, USP14, USP5
Column: ja6c08586_si_002.pdf-1-Deubiquitinases

Genes (22): UBE2D1, UBE2D2, UBE2D3, UBE2D4, UBE2E1, UBE2E2, UBE2E3, UBE2G1, UBE2G2, UBE2I, UBE2K, UBE2L3, UBE2L5, UBE2M, UBE2N, UBE2NL, UBE2O, UBE2S, UBE2T, UBE2V1, UBE2V2, UFC1
Column: ja6c08586_si_002.pdf-3-Gene_Symbol

Genes (5): OTUB1, OTUD6B, UCHL3, USP14, USP5
Column: ja6c08586_si_002.pdf-4-UCHL1

Genes (14): ACOT7, BLMH, EPHX1, LYPLA1, NPEPPS, PAFAH1B2, PMPCA, PSMA1, PSMD4, RNPEP, RPS27A, SEC11A, UBA52, XPNPEP3
Column: ja6c08586_si_002.pdf-6-Gene_Symbol

Paper: PMC13632588
